Paper: PMC5006166 (part 6 of 26)
Source: Rummagene, which extracts columns of genes from supplementary tables. Genes are given as human symbols even where the study used another organism, and not in the table's order.

Column: srep32404-s2.csv--gene_7
Caption: Supplementary Information
Genes (2219): ABCA1, ABCA12, ABCA13, ABCA4, ABCA7, ABCB5, ABCC5, ABCC6, ABCC9, ABCF1, ABCG2, ABHD16A, ABHD17C, ABI3BP, ABLIM1, ABLIM3, ABO, ABRAXAS2, ABTB2, ACAD11, ACBD6, ACKR1, ACOT9, ACOXL, ACSF3, ACSM1, ACSS1, ACTN4, ADA2, ADAD1, ADAM12, ADAM19, ADAM22, ADAM23, ADAM28, ADAM32, ADAMTS12, ADAMTS6, ADAMTS9, ADAMTSL1, ADARB1, ADCY10, ADCY3, ADCY8, ADCY9, ADGRF5, ADGRG6, ADGRL2, ADGRL3, ADPRS, ADRA1A, ADRA1D, AEBP1, AFAP1, AFF1, AFF3, AFG2B, AGBL1, AGBL3, AGBL4, AGPAT1, AGTR2, AHCYL2, AIF1, AIFM2, AIG1, AK5, AK9, AKAP1, AKAP12, AKAP13, AKAP6, AKAP7, AKAP9, AKNA, AKNAD1, AKR1C3, ALCAM, ALDH18A1, ALDH1A2, ALDH1L1, ALDH2, ALDH9A1, ALG14, ALG6, ALKBH8, ALOX15, ALPL, ALX4, AMPH, ANGPT1, ANGPTL4, ANK1, ANKLE1, ANKMY2, ANKRD12, ANKRD17, ANKRD22, ANKRD44, ANKRD6, ANKS1A, ANKS1B, ANO2, ANO3, ANO4, ANPEP, ANXA11, ANXA4, ANXA5, ANXA6, ANXA9, AOAH, AOX1, AP1G1, AP1S3, APBB1IP, APCDD1, APLP2, APOBEC3H, APOBEC4, APOM, APTX, ARAP2, ARB2A, ARG1, ARHGAP10, ARHGAP11B, ARHGAP15, ARHGAP20, ARHGAP24, ARHGAP26, ARHGAP31, ARHGAP42, ARHGEF18, ARHGEF28, ARHGEF3, ARID1B, ARID3A, ARK2C, ARL15, ARL8B, ARMC9, ARMH4, ARNT2, ARPC5, ARVCF, ASCC2, ASIC2, ASPA, ASPH, ASTN2, ASXL3, ATCAY, ATE1, ATF6B, ATF7, ATG5, ATL1, ATP10A, ATP10B, ATP13A4, ATP2B4, ATP6V0A4, ATP6V1B1, ATP6V1C2, ATP8A1, ATP8B1, ATRNL1, ATXN1, ATXN2L, AUH, AUP1, AVEN, AVL9, AXIN1, B3GAT2, BABAM1, BACE2, BACH1, BAG6, BAIAP2, BAIAP2L1, BANK1, BARX1, BARX2, BAZ1A, BAZ1B, BAZ2B, BBOX1, BBS5, BBS9, BCAP29, BCAR1, BCAS1, BCAS3, BCAT1, BCHE, BCL11A, BCL11B, BCL2, BCL2L11, BCR, BDNF, BEAN1, BEND5, BEND7, BFSP2, BID, BIN1, BIN2, BLK, BLM, BLMH, BMAL1, BMAL2, BMP5, BMPER, BMPR1A, BNC2, BORCS7, BORCS8, BPIFA1, BPIFA3, BPIFC, BRAP, BRD2, BRINP2, BRINP3, BRIP1, BSG, BSN, BTBD9, BTN2A1, BTNL2, BTRC, C12orf42, C12orf56, C12orf75, C14orf132, C14orf39, C17orf78, C1QTNF7, C1orf159, C1orf174, C2, C22orf31, C2CD2, C6orf15, C6orf47, C7, C8B, C8orf34, CA10, CAB39L, CABS1, CACNA1A, CACNA1E, CACNA2D1, CACNA2D2, CACNA2D3, CACNB1, CACNB2, CADM2, CADM3, CADPS, CADPS2, CALCA, CALD1, CALHM4, CAMK1G, CAMK2B, CAMK4, CAMKK1, CAMKMT, CAMSAP1, CAMSAP2, CANX, CAPN14, CAPN2, CAPN7, CAPSL, CAPZB, CARD9, CARMIL1, CASP8, CASP8AP2, CASQ2, CAST, CASZ1, CATSPER4, CAV2, CBX7, CCDC102A, CCDC146, CCDC148, CCDC170, CCDC3, CCDC33, CCDC38, CCDC62, CCDC63, CCDC68, CCDC81, CCDC91, CCHCR1, CCND3, CCNJL, CCNY, CCR2, CCSER1, CD163, CD163L1, CD200, CD226, CD247, CD276, CD3E, CD44, CD53, CD55, CD6, CD80, CDC37, CDC42, CDC42BPB, CDC42BPG, CDC42SE1, CDCA7L, CDCP1, CDH12, CDH13, CDH2, CDH23, CDH26, CDH4, CDH5, CDH6, CDH8, CDH9, CDK10, CDK12, CDK14, CDK5RAP1, CDK6, CDK8, CDKAL1, CDKN2B, CDSN, CDYL, CEACAM20, CELA1, CELF2, CELSR1, CEMIP, CEMIP2, CENPP, CENPQ, CEP112, CEP152, CEP43, CEP89, CEP95, CERS6, CES1, CES5A, CFAP47, CFAP58, CFAP69, CFAP77, CFB, CFDP1, CFH, CFHR3, CFTR, CHD6, CHL1, CHMP4C, CHN1, CHN2, CHRM2, CHRM5, CHRNA1, CHRNA3, CHRNG, CHST11, CHST15, CHST3, CHST8, CILK1, CILP, CILP2, CISD1, CKAP5, CKM, CLASP2, CLCA1, CLCN6, CLDN10, CLDN2, CLEC12B, CLEC16A, CLEC4M, CLINT1, CLPTM1L, CLSTN2, CLTCL1, CLVS1, CLYBL, CMIP, CMTM7, CMTM8, CMTR1, CNDP1, CNDP2, CNGB3, CNNM2, CNPY3, CNTN1, CNTN4, CNTN5, CNTN6, CNTNAP2, CNTNAP4, CNTNAP5, COA8, COG3, COG5, COL11A1, COL11A2, COL13A1, COL14A1, COL17A1, COL18A1, COL19A1, COL1A2, COL22A1, COL25A1, COL26A1, COL28A1, COL2A1, COL4A1, COL4A2, COL4A3, COL5A1, COL8A2, COL9A3, COLGALT1, COMMD1, COMMD10, CORIN, CORO7, COTL1, COX7B2, CPB1, CPEB4, CPED1, CPLX2, CPM, CPNE4, CPNE7, CPNE9, CPS1, CPT1A, CPVL, CRACR2A, CRADD, CRB1, CREB3L2, CREB5, CREBL2, CRHR1, CRMP1, CRP, CRX, CRYAA, CRYL1, CSF1R, CSGALNACT1, CSMD1, CSMD2, CSMD3, CSNK2A1, CSNK2A2, CSRNP3, CSRP1, CST2, CSTA, CT83, CTDSPL, CTIF, CTLA4, CTNNA2, CTNND2, CTU2, CUBN, CUL9, CUX1, CUX2, CWH43, CXADR, CXCL12, CYB5A, CYP27C1, CYP2C8, CYP4F22, CYP4F8, CYP7B1, CYRIB, CYTH1, DAAM1, DAB1, DAB2, DAGLA, DARS1, DBN1, DBNDD1, DBNL, DCAKD, DCBLD1, DCC, DCDC1, DCHS1, DCHS2, DCLK1, DCLK3, DCP1B, DCSTAMP, DCT, DCUN1D5, DDR1, DDRGK1, DDX31, DEF8, DEFB125, DENND1B, DENND2A, DENND3, DENND4A, DEPDC5, DERA, DGKB, DGKH, DGKQ, DHODH, DHRS3, DHX16, DIO1, DIP2C, DKK3, DLC1, DLG2, DLGAP1, DMD, DMPK, DMRT1, DNAAF10, DNAH10, DNAH11, DNAH3, DNAH8, DNAH9, DNAJC16, DNAJC24, DNAJC6, DNASE2B, DNER, DNM3, DNMT3B, DNTTIP1, DOCK1, DOCK3, DOCK4, DOCK5, DOCK7, DOCK8, DOCK9, DOK6, DPEP1, DPF3, DPP10, DPP8, DPY30, DRAM1, DRC4, DRD2, DRGX, DROSHA, DSCAM, DSCAML1, DSE, DSTYK, DTHD1, DTNB, DTWD2, DTX4, DUS4L, DUSP14, DUSP16, DUXA, DYM, DYNC2H1, DYSF, DZANK1, EBF1, EBF3, EBF4, ECI2, ECM2, EEPD1, EFCAB14, EFCAB6, EFEMP1, EFHC2, EGFLAM, EHMT1, EIF2AK1, EIF3A, EIF3K, EIF3L, EIF4G1, ELAVL4, ELF1, ELL, ELMO1, ELP1, EMC8, EML2, ENAH, EPHA5, EPSTI1, ERAP2, ERBB4, ERC2, ERCC4, ERGIC1, ERICH1, ERN2, ERO1A, ERO1B, ERP44, ESPL1, ESR1, ESRRG, ETFB, EVA1C, EXOC4, EXOSC2, EXT1, EYA1, EYA2, EYA4, EYS, F13A1, F2, FAM110B, FAM124B, FAM133A, FAM135B, FAM149A, FAM184B, FAM217A, FAM234A, FAM3C, FAM78B, FANCA, FARP1, FARS2, FARSA, FASTKD2, FAT1, FAT3, FAT4, FBLIM1, FBLN1, FBN2, FBXL17, FBXL20, FBXL22, FBXL7, FBXO11, FBXO15, FBXO21, FBXO38, FBXO42, FBXW11, FDFT1, FECH, FEN1, FER, FGD5, FGD6, FGF10, FGF12, FGF13, FGF14, FGF7, FGG, FGGY, FHIT, FHOD3, FKBP6, FKTN, FLACC1, FLNB, FLOT1, FLT1, FMN1, FMN2, FMNL2, FN1, FNBP1L, FNDC3B, FOCAD, FOLR1, FOS, FOXK1, FOXN3, FOXO3, FOXP1, FRA10AC1, FREM1, FREM2, FRMD3, FRMD4A, FRMD7, FRMPD4, FRY, FSTL4, FTO, FUBP3, FUT2, FUT7, FXYD1, FYB1, G6PD, GABBR1, GABBR2, GABRB1, GABRB2, GABRB3, GABRG3, GABRP, GADL1, GAL, GALNT10, GALNT13, GALNT14, GALNT17, GALNT18, GALNT5, GALNTL5, GALP, GAREM1, GARIN2, GAS7, GATA3, GATAD2A, GATAD2B, GDF5, GEMIN7, GET1, GFAP, GFM1, GFOD1, GFRA1, GGT1, GIGYF1, GJB2, GLI2, GLI3, GLIS2, GLIS3, GLT1D1, GLT8D1, GLT8D2, GMDS, GNA12, GNA14, GNA15, GNAI1, GNAO1, GNAS, GNG7, GNL3, GNPTAB, GOLGA1, GOLGB1, GOLM1, GP1BA, GP6, GPA33, GPANK1, GPATCH1, GPATCH2, GPC5, GPC6, GPLD1, GPM6A, GPR137C, GPR149, GPR156, GPR158, GPR160, GPR19, GPR37, GPR65, GPR88, GPSM3, GRAMD1B, GRB10, GRB2, GREB1, GRIA4, GRID1, GRID2, GRIK1, GRIK2, GRIK4, GRIN2A, GRIN2B, GRIP1, GRK4, GRK5, GRK6, GRM1, GRM4, GRM5, GRM7, GRM8, GRXCR1, GSAP, GSDMA, GSDME, GSG1, GSTA4, GTF2F1, GTF2H1, GTF2H4, GUCY1A1, GUCY1A2, GYPC, HAL, HAO1, HBA1, HBB, HBG1, HBZ, HCFC2, HDAC4, HDAC5, HDAC7, HDAC9, HECTD4, HEPHL1, HFE, HHLA2, HIC2, HIF1AN, HINT3, HIP1, HIRA, HIVEP3, HK2, HKDC1, HLA-C, HLA-DOB, HLA-DPA1, HLA-DPB1, HLA-DQB1, HLA-DRA, HLA-DRB1, HLTF, HMCN1, HMCN2, HNF1B, HNF4G, HNRNPAB, HORMAD2, HPR, HPSE, HPSE2, HROB, HS3ST3A1, HS6ST3, HSD11B1, HSD17B12, HSDL2, HSPA14, HSPA1L, HSPB8, HSPE1-MOB4, HTR1E, HTR7, HYCC1, HYKK, IBSP, ICA1, ICAM1, ICAM3, ICAM5, IDUA, IFIT1B, IFNGR1, IFNL3, IFNLR1, IFRD1, IFT74, IFT80, IGF2R, IGLL1, IGSF21, IKZF2, IKZF3, IL10, IL10RB, IL12B, IL12RB2, IL13, IL17F, IL17RC, IL17RD, IL17REL, IL18R1, IL1RAP, IL21R, IL2RB, IL33R, IL40, IL5RA, IL7R, ILDR1, ILF2, ILRUN, IMPG2, INAVA, INO80, INPP4B, INPP5A, INPP5B, INSIG2, INSR, INTS11, INTS13, INTS2, IP6K3, IPCEF1, IPO11, IPO8, IQGAP2, IQSEC1, IRAG1, IRAK4, IRF5, IRS1, ISG20, ISM1, ITCH, ITFG1, ITGA1, ITGA3, ITGA4, ITGA8, ITGAM, ITGAX, ITIH1, ITIH5, ITPA, ITPK1, ITPKB, ITPR3, ITPRID2, IVD, IZUMO1, JAG1, JAKMIP1, JAKMIP3, JAML, JARID2, JAZF1, JMJD4, JPH3, KAT2B, KAZN, KBTBD12, KCNAB1, KCNB1, KCND3, KCNG2, KCNH1, KCNH8, KCNIP4, KCNJ6, KCNK10, KCNK12, KCNK2, KCNK5, KCNMA1, KCNMB3, KCNN3, KCNQ1, KCNQ5, KCNT2, KCNU1, KCTD16, KDM1A, KDM3A, KIAA0040, KIAA0319L, KIAA1217, KIAA1549L, KIAA1671, KIAA1958, KIF16B, KIF1B, KIF20B, KIF26B, KIF6, KIFC3, KIRREL1, KIRREL3, KITLG, KLF12, KLHL22, KLHL32, KLHL33, KLHL7, KMT5C, KRT1, KRT33A, KRT73, KSR2, KYNU, L3MBTL4, LACTB2, LAMA1, LAMA3, LAMB1, LAMC2, LARGE1, LARGE2, LARP6, LARS2, LBX1, LCOR, LCT, LDB2, LDLRAD4, LEKR1, LEMD2, LEPROTL1, LGALS13, LGMN, LHFPL2, LHFPL3, LHFPL6, LHX6, LILRB4, LIN28A, LIN7C, LINGO2, LIPC, LLGL1, LMBRD2, LMTK1, LOXHD1, LOXL1, LPAR1, LPCAT1, LPIN2, LPP, LRBA, LRIG1, LRP1, LRP1B, LRP2, LRP4, LRP5, LRRC18, LRRC2, LRRC34, LRRC4C, LRRIQ4, LRRK2, LRRTM4, LSAMP, LSM11, LSM4, LSP1, LST1, LTA, LTA4H, LTBP1, LTC4S, LTF, LUC7L, LUZP1, LXN, LY6D, LY6G5B, LY6G6F, LY6K, LYN, LYST, LZTR1, LZTS2, MACF1, MACROD2, MAD1L1, MAGI1, MAGI2, MAGOH, MAK, MAML1, MAML2, MAMLD1, MAN1C1, MAN2B2, MAOA, MAP2K5, MAP3K13, MAP3K5, MAP3K8, MAPK4, MAPKAP1, MAPT, MARK3, MARK4, MATN2, MC1R, MCAT, MCC, MCF2L, MCHR2, MCM3AP, MCPH1, MCTP2, MDGA2, ME2, MEAF6, MECOM, MED13, MED24, MED27, MEF2C, MEF2D, MEGF11, MEGF9, MEOX2, METTL24, METTL2A, MEX3C, MFHAS1, MGAT4C, MGAT5, MGST2, MGST3, MIA2, MIA3, MICB, MIIP, MIMS1, MINDY4, MIS18BP1, MITF, MKKS, MKX, MLF1, MMAB, MME, MMP17, MMP20, MMP25, MMS22L, MNAT1, MOB4, MORC1, MPP7, MPRIP, MRAS, MRPL37, MRPL4, MRPL43, MRPL47, MRPL48, MRRF, MS4A6A, MSH2, MSH3, MSH5, MSRA, MSRB3, MST1, MTAP, MTCL1, MTDH, MTG1, MTHFS, MTMR3, MTURN, MTUS1, MTX1, MUC16, MUSK, MVB12A, MVB12B, MVK, MX2, MXI1, MXRA7, MYB, MYEF2, MYH14, MYH6, MYH7B, MYH9, MYL2, MYLK, MYLK4, MYNN, MYO15A, MYO16, MYO18B, MYO19, MYO1D, MYO3B, MYO5A, MYO5B, MYOF, MYOM2, MYPN, NAA25, NAA60, NACA2, NACC2, NALCN, NALF1, NAP1L4, NAT8, NAV2, NCAM1, NCAM2, NCAPH2, NCKAP5, NCOR2, NCR3, NDC80, NDFIP1, NDP, NDST1, NDST4, NDUFB10, NDUFB6, NDUFB9, NEDD4, NEDD4L, NEDD9, NEGR1, NELFE, NELL1, NELL2, NETO1, NF1, NFASC, NFATC2, NFIC, NFKB1, NFKBIL1, NFRKB, NIBAN1, NID1, NIPA1, NKAIN2, NKAIN3, NKX2-3, NKX2-6, NLGN4X, NLRC4, NLRC5, NLRP11, NLRP13, NMNAT2, NMT1, NOC3L, NOD2, NOL4, NOL8, NOS1, NOTCH4, NOX4, NPAS2, NPAS3, NPLOC4, NPRL3, NR5A2, NRG3, NRIP1, NRP1, NRXN2, NRXN3, NSD1, NSF, NT5DC1, NTM, NTMT1, NTN1, NTNG1, NTNG2, NTRK2, NTRK3, NUDCD1, NUDT17, NUFIP1, NUP205, NUP210, NUP35, NUP37, NUP58, NUP62, NVL, NWD2, NXPE1, NXPE4, NXPH1, NXPH2, OARD1, OAS3, OBP2A, OCA2, OLA1, OLFM3, OLFML2B, ONECUT3, OPCML, OPRM1, OPTN, OR10J1, OR12D3, OR2L13, OR4A15, OR51B2, OR51B5, OR51B6, OR51E2, OR51F1, OR51I1, OR52I2, OR8A1, OR9Q1, OSBP2, OSBPL10, OSBPL1A, OSBPL3, OSBPL8, OSMR, OTOG, OTOGL, OTUD3, P3H2, PAG1, PALD1, PALM2AKAP2, PALS1, PANK1, PAPSS1, PARD3, PARD3B, PARK7, PARP1, PARVA, PATJ, PAX5, PAX8, PAX9, PBX1, PBX2, PCCA, PCDH7, PCDH9, PCIF1, PCMTD1, PCNP, PCNT, PCSK2, PCSK5, PCSK6, PDE1C, PDE3A, PDE4A, PDE4B, PDE4D, PDE6C, PDE6D, PDE8A, PDGFD, PDILT, PDSS1, PDZRN3, PEBP4, PELI2, PEPD, PEX14, PGBD1, PGLYRP3, PGR, PHACTR1, PHACTR2, PHACTR3, PHEX, PHF2, PHF20, PHRF1, PIAS2, PIGN, PIGQ, PIGU, PIK3CG, PIP5K1B, PITPNC1, PITRM1, PIWIL4, PKD2, PKD2L1, PKHD1, PKIA, PKNOX2, PLA2G3, PLA2G4A, PLA2G4C, PLA2G4F, PLA2G6, PLAGL1, PLCB1, PLCE1, PLCG2, PLCL1, PLCL2, PLCXD3, PLEKHA6, PLEKHA7, PLEKHD1, PLEKHG1, PLEKHM1, PLEKHM3, PLK3, PLOD1, PLPP3, PLPPR1, PLS1, PLS3, PLXDC2, PLXNA2, PLXNA4, PMEPA1, PNKD, PNO1, PNPLA3, PNPLA5, PNPLA6, POC1B, PODN, PODXL, POLE, POLI, POLQ, POLR1D, POLR1H, POLR3C, POPDC1, POU5F1, PPA2, PPAN, PPARA, PPARD, PPARGC1A, PPAT, PPFIBP1, PPHLN1, PPIL2, PPM1H, PPP1R12B, PPP1R18, PPP2R1B, PRB2, PRDM10, PRDM11, PRDM14, PRDM15, PRDM16, PRDM7, PREX1, PREX2, PRICKLE1, PRIM2, PRKAG2, PRKAR2B, PRKCA, PRKCB, PRKCQ, PRKG1, PRKN, PRMT1, PRMT7, PRMT8, PRNP, PROM1, PRPF18, PRR16, PRR5, PRR5L, PRRC2A, PRUNE1, PSAT1, PSCA, PSMB4, PSMD3, PSORS1C1, PSORS1C2, PTCHD1, PTGER3, PTGES, PTGIR, PTGS2, PTHLH, PTPDC1, PTPN11, PTPN14, PTPN2, PTPN21, PTPRC, PTPRD, PTPRE, PTPRG, PTPRJ, PTPRM, PTPRR, PTPRZ1, PUM1, PUS10, PXDNL, PXK, PXMP4, PYGL, PYROXD2, QSER1, QTGAL, RAB10, RAB14, RAB20, RAB3C, RAB3GAP1, RAB40C, RAB4B, RAB5A, RABGAP1L, RAD1, RAD21, RAD51B, RALY, RAMP1, RANBP1, RANBP17, RANBP3L, RAP1GAP2, RAPGEF1, RARRES1, RASAL2, RASGEF1C, RASGRF1, RASGRF2, RASGRP3, RASL10B, RASSF5, RAVER1, RBFOX1, RBFOX2, RBL2, RBM11, RBM26, RBMS3, RBP1, RBP4, RCAN2, RCL1, RCVRN, RDH5, RECQL, RELA, RELN, REPS2, RERE, RFC2, RFT1, RFTN1, RFX2, RFX3, RGMA, RGS12, RGS14, RGS5, RGS6, RGS7, RHBDL1, RHD, RHOG, RHPN2, RIC8B, RIIAD1, RIMS1, RIN3, RING1, RIPK4, RMDN2, RNF144B, RNF149, RNF150, RNF152, RNF181, RNF182, RNF220, RNF39, RNF43, RNF5, RNF7, RNGTT, RNLS, ROBO2, ROR1, ROR2, RORA, RORB, RPA3, RPE65, RPGRIP1L, RPRD2, RPS11, RPS6KA2, RPS6KA5, RPTOR, RRM1, RSBN1, RSPH1, RSPH14, RSPH4A, RSPO2, RSRP1, RSU1, RTF2, RTP3, RUNDC3B, RUNX1T1, RUNX2, RWDD1, RXFP2, RXRB, RYR2, RYR3, S1PR2, SAFB2, SAMD12, SAMD4A, SAMD9L, SAMM50, SAR1A, SASH1, SATB1, SATB2, SAXO1, SBF1, SBF2, SCAI, SCAND3, SCAPER, SCD5, SCFD2, SCG3, SCGB1A1, SCGB1D2, SCHIP1, SCIN, SCML4, SCN1A, SCN2B, SCN3A, SCN7A, SCN8A, SCNN1B, SCTR, SDK1, SDK2, SEC13, SEC14L5, SECTM1, SEL1L3, SELENOW, SEMA3A, SEMA3C, SEMA3E, SEMA4G, SEMA5A, SEMA6B, SEMA7A, SENP6, SERAC1, SERGEF, SERPINB5, SERPINE2, SETBP1, SEZ6L, SEZ6L2, SF3B1, SFMBT1, SFSWAP, SFTA2, SGCD, SGCG, SGCZ, SGIP1, SGK1, SGMS1, SGSM1, SH2B3, SH3BP5, SH3GL2, SH3RF1, SH3TC1, SHANK2, SHISA6, SHISA9, SHKBP1, SHQ1, SHROOM3, SIAH3, SIGIRR, SIPA1L1, SIPA1L3, SIRT4, SIX6, SKAP1, SKIC2, SLC10A7, SLC12A8, SLC12A9, SLC13A1, SLC13A3, SLC14A1, SLC14A2, SLC15A1, SLC17A3, SLC17A5, SLC17A8, SLC19A3, SLC1A2, SLC1A3, SLC22A1, SLC22A12, SLC22A2, SLC22A3, SLC24A2, SLC24A3, SLC24A5, SLC25A37, SLC25A43, SLC26A3, SLC26A5, SLC26A9, SLC28A1, SLC28A3, SLC29A3, SLC2A11, SLC2A13, SLC2A9, SLC30A6, SLC30A8, SLC34A1, SLC35F1, SLC35F4, SLC36A4, SLC38A7, SLC39A1, SLC39A11, SLC39A8, SLC44A4, SLC45A2, SLC47A1, SLC4A4, SLC4A5, SLC5A11, SLC67A1, SLC6A20, SLC7A8, SLC7A9, SLC8A1, SLC8A3, SLC9A1, SLC9A4, SLC9A9, SLCO1B1, SLF2, SLIT2, SLIT3, SLX4, SMAD3, SMAD7, SMAP2, SMC6, SMG6, SMIM8, SMOC1, SMOC2, SMTN, SMU1, SMYD2, SMYD3, SNAP47, SNCA, SND1, SNRNP48, SNRPC, SNRPD3, SNTB1, SNTG1, SNX13, SNX24, SNX27, SNX29, SNX6, SNX9, SOAT1, SOD2, SORBS1, SORBS2, SORCS2, SORCS3, SORL1, SOX17, SOX5, SOX6, SP1, SP100, SPAG16, SPARCL1, SPAST, SPATA13, SPATA2L, SPATA31E1, SPATA33, SPATA6L, SPATS2L, SPEF2, SPEN, SPHKAP, SPIDR, SPINK8, SPINT1, SPIRE1, SPMIP2, SPOCK3, SPRED3, SPSB1, SPSB4, SPTA1, SPTBN1, SPTBN4, SPTBN5, SRBD1, SRCIN1, SRD5A2, SRGAP1, SRPK1, SRRM4, ST18, ST6GALNAC3, ST8SIA2, ST8SIA6, STAMBPL1, STARD13, STARD3NL, STAT3, STAT4, STAT5B, STIM1, STIMATE-MUSTN1, STK10, STK11, STK24, STK3, STK31, STK32B, STK32C, STK36, STK38L, STK4, STK40, STON2, STOX1, STPG2, STRN3, STRN4, STXBP4, SULF2, SULT1B1, SUMF2, SURF4, SUSD4, SUV39H2, SV2C, SVEP1, SVIL, SYCE3, SYNDIG1, SYNE1, SYNJ2BP, SYNPO, SYT1, SYT14, SYT17, SYT9, TAB2, TACC2, TACC3, TAF15, TAF3, TAF4, TAF5L, TAFA1, TAFA2, TAFA5, TANC2, TAP1, TBC1D1, TBC1D21, TBC1D22A, TBC1D2B, TBC1D31, TBC1D5, TBC1D9, TBCA, TBCEL, TBCK, TBX10, TBX2, TBX21, TCERG1, TCF25, TCF3, TCF7L1, TCF7L2, TCP11, TDO2, TECPR1, TECRL, TECTB, TEKTL1, TENM2, TENM4, TERT, TESK2, TESMIN, TESPA1, TEX12, TEX36, TFAP2B, TFAP2D, TFB1M, TFDP2, TFF1, TFR2, TFRC, TGFB1, TGFBR2, THADA, THBD, THRB, THSD4, THSD7A, TIAM1, TIAM2, TICRR, TIMELESS, TIMM21, TIMM23, TIMP2, TIMP3, TIPARP, TJAP1, TJP2, TLE4, TLL1, TLN2, TLR1, TM7SF3, TM9SF4, TMC1, TMC2, TMCO1, TMEM108, TMEM132B, TMEM132C, TMEM132D, TMEM183A, TMEM201, TMEM213, TMEM233, TMEM248, TMEM258, TMEM39A, TMEM51, TMEM79, TMEM87A, TMPO, TMPRSS15, TMPRSS4, TMPRSS6, TMTC2, TNFAIP3, TNFRSF11A, TNFRSF11B, TNFRSF13B, TNFRSF19, TNFSF15, TNIP1, TNNT2, TNNT3, TNPO3, TNR, TNRC6B, TNS1, TNXB, TOGARAM1, TOMM40, TOP3B, TOPAZ1, TOX2, TP63, TP73, TPM4, TPPP, TRAM2, TRAPPC3, TRAPPC9, TRDMT1, TRDN, TREM1, TRIM31, TRIM41, TRIM46, TRIM9, TRMT2A, TRMT9B, TRPM3, TRPM8, TRPS1, TSBP1, TSHR, TSLIG3B, TSPAN11, TSPAN14, TSPAN15, TSPAN18, TSPAN9, TSPEAR, TSPYL5, TSSK6, TTC3, TTC6, TTC7A, TTC7B, TTLL11, TTLL6, TUBD1, TUBGCP3, TUSC3, TXNRD2, TYK2, TYMP, UBA6, UBASH3B, UBE2D2, UBE2J1, UBE2Q2, UBE2V1, UBE4B, UBLCP1, UBQLNL, UBR7, UBXN10, UBXN11, UBXN4, UFSP1, UGGT2, UGT1A10, UGT2B7, UGT3A2, UHRF1, ULK4, UMODL1, UNCX, UPB1, UQCC1, UQCC2, URI1, UROC1, USF3, USH2A, USP14, USP22, USP3, USP40, USP43, USP47, USP53, USP8, UST, UTRN, UTS2B, VANGL1, VARS2, VASH2, VAT1L, VAV2, VAX2, VDR, VEZT, VIT, VOPP1, VPS13B, VPS37A, VRK1, VRK3, VSIG2, VSTM1, VSTM2A, VSTM4, VTI1A, VWA8, VWF, WASL, WDFY3, WDFY4, WDPCP, WDR12, WDR20, WDR33, WDR37, WDR72, WDR82, WHR1, WIPF2, WIPF3, WNK2, WNT16, WNT3, WNT3A, WNT4, WWC1, WWOX, WWP2, XIRP2, XKR4, XKR9, XPO7, XRN1, XYLT1, YBX3, YDJC, YES1, YRDC, ZBP1, ZBTB11, ZBTB20, ZBTB38, ZBTB46, ZBTB7C, ZC3H3, ZC3HAV1, ZDHHC17, ZDHHC19, ZDHHC6, ZFAT, ZFHX3, ZFP90, ZFP91, ZFYVE28, ZGPAT, ZHX2, ZMAT4, ZMIZ1, ZMYND11, ZNF112, ZNF207, ZNF229, ZNF276, ZNF282, ZNF311, ZNF318, ZNF366, ZNF385B, ZNF385D, ZNF415, ZNF423, ZNF468, ZNF516, ZNF521, ZNF555, ZNF608, ZNF638, ZNF652, ZNF667, ZNF697, ZNF71, ZNF784, ZNF789, ZNF804B, ZNF81, ZNF83, ZNF831, ZSCAN12, ZSCAN26, ZSWIM3
